Gene lists read by software from the paper's tables and supplementary files (Rummagene). Names were converted to human gene symbols, whatever the organism studied; row order is not kept.

Genes (33): ASXL1, C11orf52, TMEM131, DNMT3B, ERBB2, ZNFX1, BSN, MST1, MYO19, DDX27, PLCL1, ALG9, HSPD1, SF3B1, SEMA3F, R3HCC1L, PBXIP1, PPP2R3A, IER5L, FSHB, EFCAB8, PTPA, STARD3, DLAT, CCDC171, C1orf87, IRF3, SH2B3, MED1, LOXL4, GGNBP2, SORT1, SETDB2
Column: 41398_2025_3514_MOESM1_ESM.xlsx-Table_S7_vep_annotation-Unnamed_5

Genes (999): ITPRIPL2, USP4, SLC68A1, CCDC150, COG5, ZNF501, GP2, UNC50, CNTLN, FBXW7, SAMD4B, KBTBD8, GATB, VAMP4, ZDHHC12, MST1, PROK1, GNAT1, B4GALT5, MED7, NOP14, LGALS14, PAK4, ZEB2, CDADC1, MAP3K3, FSHB, STAU1, TMA7, COQ10B, TUSC2, BCAP29, CNNM1, LMNB1, MRPS14, KIF18A, NPRL2, PPTC7, TIMD4, RNF10, NEUROD2, BPIFA1, PPP2R1B, STK10, ID4, ZNF660, TPM3, TBX4, LRRC17, EID2, NOSIP, RBM5, FOXO3, AKAP1, ASXL1, SLC4A1AP, UQCRC1, FGF18, PLPBP, WDR47, MED1, RAD51D, ARPC3, CCDC47, INA, TMEM116, PRSS54, HPR, HVCN1, HM13, RAB13, PAF1, HIF1AN, POU3F3, RINT1, CHMP4B, SLFN14, ALX3, UBTD2, GOT2, DAB1, PTRH2, LGR4, CACNG3, FAM178B, ZKSCAN2, ZNF473, IMMP1L, GPN3, LAMB4, RNF6, KCTD18, RCN1, GPX1, ATP8B2, ZFAND6, SLFN5, PRSS48, MTMR4, SPATA17, PTGIS, DAG1, SARS2, HCK, KCTD1, FHIP1A, SLC9A8, LIN7C, SEMA3F, PFKFB4, COA5, TNFSF4, ZNF703, DUS4L, EFCAB3, LAMB2, ERP29, PLA2G1B, BPIFB3, DHX40, SLC25A28, GPR107, PATJ, STAC2, ACTR1B, NUP153, MICAL1, FYCO1, FBXL20, BPIFA2, NUDCD2, BCAT2, PDRG1, CDC25A, NAA25, CCER2, STMND1, YPEL2, SMPD2, STAG1, IFNL2, FTCDNL1, FOXS1, DYNC2H1, MITF, CIZ1, CENPL, CHST9, SHE, SLC26A3, RYK, NICN1, PPFIA3, POFUT1, CEP63, IER5L, TAF13, SNRK, INTS2, COX15, AP2A1, TTC12, BRAP, RPS11, PEX12, STAT5B, LRRC8A, GUCY1A2, FASTKD3, ANAPC13, ANO10, SLC67A2, YIF1B, ARNT2, IL21R, KCNN3, FBXO47, CBLL1, FNDC8, MED29, ORMDL3, PMVK, TCTA, PRKAR2A, GNAI3, ADM5, PIP5KL1, CHP2, ERBB2, IL36R, NCOA3, THUMPD2, RNF145, CUX2, COX6A1, ZKSCAN7, LRRC4B, GMFG, SLC38A7, SERPINC1, MTMR6, TACSTD2, ARIH2, KBTBD3, METTL15, NOL4L, ALDH2, DNM3, TEX12, BCL2L12, FASLG, STRN, DOK7, SKA2, KRT25, LIG3, VPS41, IP6K1, ELOA2, ZMYND10, PRR11, OMA1, PRRG4, HYAL3, MARS2, SESN1, PTGES, CIMIP7, MAPRE1, ACP7, NUP188, BTG4, COMMD7, CDH2, CELSR2, MOB4, CARNMT1, NDUFB8, MITD1, PLXNB1, STAT4, TIMM8B, LOXL4, SLC8A1, SPMIP10, KCNA4, DIXDC1, CCDC51, KIF5C, RNASEH2B, LHB, CRTC2, ZNF35, MON1A, ST20-MTHFS, METTL13, NEURL1B, QTMAN, ACADS, GPRC5B, ELP4, MIEN1, SUFU, NKTR, SULT6B1, CYP17A1, NT5C2, MRPS9, FBXL15, DNM1, SLF2, PRRC2C, ABHD5, POU2AF3, MSANTD1, GRB7, MRPS12, CCNK, GNA14, PIH1D2, TXNL4B, SETDB2, HEATR5B, SDHD, ZFHX3, RAD9B, PXN, TENM2, CER1, CAB39L, TOR1A, PDILT, COX7A2L, SYPL2, GPATCH11, HMMR, PDGFD, SPATS2L, CARD18, C3orf62, PDSS2, KLHL20, EFNA3, SATB1, PNKP, APEH, COX5B, EFHB, NTMT1, UNC5D, PAPOLA, UCN2, GNL3, RNF114, RASSF1, CRTAC1, PLCL2, CYB561, AP2B1, EIF2AK2, PYROXD2, C2orf69, MRPL30, ODAD1, CKS1B, IGFBP4, LURAP1L, SCAF1, BTD, SORT1, WASF3, CALN1, SEC31B, AMIGO3, SUCO, IL18, CCDC171, ESRRG, SLC25A20, PSRC1, PLK1, ENDOG, LMOD3, SEC63, ACAD10, LGALS7B, PRRC1, FLAD1, PMFBP1, DCUN1D5, ARL6IP5, STARD3, RBBP6, TCAIM, GOT1, IL20RB, VWA3B, SGO1, MAMSTR, FTSJ3, QRICH1, DNAJC24, SNRNP70, POLR1D, IFRD2, CFAP161, SOX14, BABAM2, HYAL1, DDX42, CASP1, ALKBH8, CEACAM3, SMIM23, RBFOX1, ANKRD36, CNNM2, GPR22, PRKCB, GALNT15, SH3GLB2, NME6, ZNF521, UBA3, MPPED2, AQP4, CACNB1, FMR1, ZMYND8, TCL1A, CALHM1, FAHD2B, JTB, NDUFAF3, NAPEPLD, IL4I1, FREM1, PPM1D, SH2B3, CISH, GYS1, HECTD4, PCCB, EID2B, ZNF23, RPL13A, KCNH4, GMPR, SPRED3, DCST1, SHC1, TTLL9, PHLPP2, DOLK, RNFT1, SKOR2, BCO2, XKR7, GALNT17, PKD2L1, STAT5A, UBA7, GSTM4, CNGA3, ZFYVE27, EFNA4, DNAJC2, BPIFA3, CACYBP, ZDHHC3, GDE1, TMEFF2, ACSM3, NKX2-3, MIGA2, SGO2, TM9SF4, BFSP2, DPH3, CYB561D2, NLE1, SULF2, NAA80, CLTC, OAS1, FDX1, ADAMTSL1, RPL23, MYSM1, SLC9A4, CELSR3, MAT2B, AHCYL1, ANKRD44, BCL11B, HEMK1, PSMC2, BCL2L1, UNC45B, EIF3M, HPS1, NCK1, GPR61, PPM1H, MRC2, QPCT, KCNH8, YAE1, GSDMA, TMEM182, P2RX7, PGAP1, ZAP70, PRMT1, TMEM186, SF3B1, ACVR2A, TIGD4, C1orf105, WDR6, RHOA, MPDZ, PHF11, B3GAT1, HSF5, AMIGO1, KY, TMEM115, FBL, TCTN1, BOLL, TUBD1, GNAQ, CRYBG1, GPR12, LSMEM2, SPOUT1, PSMD8, ARL14EP, ANKRD34C, RPL6, CAVIN2, LIN7B, ACSM1, TBC1D5, TACO1, MLEC, GPR45, PBRM1, HSD17B14, SH3GL2, CCM2L, CFAP90, KLHDC8B, CEP57L1, CHCT1, PTPA, GLRX5, PPP2R3A, BNC2, FOSL2, WBP1L, LCMT1, CLDN18, CFAP276, TREX1, CASP5, FLT3LG, ZBTB7B, LRFN1, EMP3, NFIA, C11orf52, P2RX4, ATXN2, NRCAM, PLCL1, PIH1D1, SCNN1G, THRA, PIGC, RUVBL2, MGAT4A, GOLGA2, SPPL3, MARCHF3, MYL2, KIF15, MESD, MMP13, HS3ST2, ERLIN1, OPALIN, MYBPHL, NNMT, CWC27, DHX38, FAH, CCDC70, PTS, USP31, HBP1, TCAP, MAPKAPK3, CSF3, PCDH17, CDK12, CSF1, TNIP2, ACTR1A, RABGAP1L, DOLPP1, EFCAB8, FNBP1, FBXO17, ZNF197, CRAT, FBXW11, MSANTD4, SLC9C2, CCT6B, CAMKV, TM6SF1, MEGF10, HYAL2, MLNR, ZNF19, NDUFAF7, RBM6, DCAF7, ANKRD28, PPP1R1B, DALRD3, LYPD6B, MON2, KCNB1, MINAR1, ZC3H12C, TMEM89, AASDHPPT, ADAR, RUSC1, DCTN5, FOXP1, TDRD3, FNDC3A, TNFSF18, PUS7, COQ5, CRYAB, CUEDC2, SCD, SLC17A7, SIRT4, HSPE1, INKA1, C9orf50, PPP1CC, RNF122, SLC26A6, LGALS4, METTL2A, DCDC1, DKKL1, GOLGA7B, IPO11, P4HTM, TMC5, ATRIP, PRDX6, VRK3, ENTPD7, GGN, AS3MT, NRG1, RAB5A, UNC119B, HCRT, RNF123, ORC5, PREX1, DAZL, ZDHHC21, TMEM178A, MBD5, TTC39B, SLC6A16, ZNF830, RPS3A, DDX27, FAM216A, MST1R, INPP4A, ANKRD45, UBE2V1, ACSM5, TSKS, TEAD2, PRKAR2B, TOR1B, TMF1, PIK3CG, HGFAC, SPTAN1, ADRA2C, POP5, ARHGAP20, RFFL, FOXB2, EIF2S2, CMKLR1, TRIM8, MAPKAPK5, RNF182, NAMPT, USP15, ATP8A2, GNAI2, KDM2B, SLN, SLC39A10, CABP1, KIF3B, SFXN2, IGSF9B, KIAA1143, HRH4, OXNAD1, TPX2, RGS12, C12orf43, NUP58, TANC2, CPT1C, RPS16, ATXN7L2, CFAP68, TOPAZ1, GINS3, ATP12A, SETD3, GSDMB, VMP1, SFRP5, USH2A, PCGF6, NABP1, MARCHF10, GPATCH2, PTPN14, KPNA3, AMPD2, ZNF852, LAMB1, TSGA10, FDXACB1, DLAT, RPL19, PSMD7, SLC16A7, WNT2B, GMPPB, CCDC71L, C3orf18, KCTD3, ACE, CEMIP, OASL, NKAPD1, DLD, IL18R1, ZNFX1, GHDC, AUTS2, BRIP1, CDK8, TLE4, RNF180, MYOC, PSMD3, TLNRD1, TOP2A, BSN, EPC2, VPS29, ARFIP1, TMEM154, TDRD10, SMG8, CACNA2D2, GJD3, CALHM2, CCP110, IFNL3, PDCD11, SPATA2, LYPD6, HACL1, CEP78, SACM1L, SNX3, HTR1A, C5orf63, CCDC34, C19orf73, GPR52, HNRNPLL, HP, CSE1L, SPHK2, RPL18, GSTM1, GDPD1, GTF3C3, CCDC71, CAMP, PRR12, RASAL1, IRF3, EFNA4-EFNA3, ZFP36, OAS2, POU2AF1, KCNH6, HSPD1, SEC22C, USP32, PTPN11, ZBTB37, FBXW12, DNMT3B, CGB3, FBXO27, PSMC5, SGCD, EPS8L3, LNX2, MTHFS, RPEL1, FTL, ASB6, SH3D19, NEURL1, NPM1, VIT, HSPB2, RRP15, SLC9A2, OGA, REV3L, ADCY2, STRIP1, ADAM15, SRPK2, PPIL6, RFWD3, RDX, GATC, DCST2, PTOV1, CWF19L2, MRPL22, LENEP, SMARCA2, HS3ST4, SYPL1, HEATR6, MED24, LAYN, KATNAL2, ATXN1, ARMC2, PMM2, PAPPA2, CUTC, KCNU1, SS18, TGM4, FCGRT, GPR139, GEMIN5, DIMT1, GRIA4, SARS1, PLEKHG2, QARS1, CEBPZOS, TRIM37, GRK4, HSPE1-MOB4, TSLIG3C, TMEM167B, EXOSC7, LMAN2L, HPSE2, PMPCB, BDNF, ABHD17C, NCKIPSD, SRPRB, POU2AF2, ASS1, SLC27A4, EML4, TAF5, SIK2, CASP4, SNAPC3, AQP10, NUP62, SREK1IP1, SLC26A5, PYGO2, CA4, PSIP1, CHRNB2, COL7A1, SLFN12L, GNAT2, WT1, AMT, USP19, NR1D1, CAPN12, PHETA1, NR2E1, PUM3, CLEC19A, DLEU7, MSL2, CYB561D1, PRKD3, HTT, BPIFB6, RFTN1, MTRR, NCAM1, BORCS7, TCL1B, TMEM42, SLC2A10, C1orf87, MTIF3, GLE1, SPINK8, DTNBP1, SLC26A4, ATF5, SHISA5, DARS2, RBKS, GLG1, DDI1, GSTM5, XYLT1, TMED3, MYLK2, ELAPOR1, EPHB1, RPS6KB1, PNMT, ALG9, PALB2, PBXIP1, LGALS7, ZNF589, RC3H1, VRK1, PSAT1, HNF1A, OSTM1, CADM2, GSTM3, BPIFB4, CDHR4, SLC35G2, ANAPC7, PAX6, R3HCC1L, ORC4, KMT2E, HOATZ, LIMD2, A4GNT, SHISAL2B, IHO1, SATB2, C2orf66, ARL3, DUSP15, AMOTL2, POU6F2, IMPDH2, TRAFD1, ARFGEF2, CYFIP2, STRADA, LIPT1, RRAS, BNIP1, PLAGL2, FAM8A1, SPRYD7, LIMD1, DIAPH3, RCBTB1, C10orf62, EFCAB10, CRACDL, CARD16, PGAP3, EFCAB9, UBE2Q1, PSMA5, RFTN2, SWI5, ALDH16A1, AMPH, TMEM131, TAFA2, LAMTOR5, ARL5C, PIAS2, SLITRK2, CCR7, ZNF445, TRAIP, ERN2, SMARCD2, PTPN23, CALHM3, ZNF502, CEBPZ, EOGT, IP6K2, TRIAP1, ATP5MK, NMNAT3, CD164
Column: 41398_2025_3514_MOESM1_ESM.xlsx-Table_S8_sig_genes-Supplementary_Table_8

Genes (1034): TAF15, SLC27A4, NDUFAF7, PDRG1, TMEFF2, ZFAND6, CYB561D2, AMT, PDILT, SLC26A5, PTRH2, SFRP5, OAS1, ZBTB37, LYZL6, CA4, PSMD8, RNF122, EML4, NPRL2, CARD18, SLC39A10, SPINK8, RYK, FOXO3, HECTD4, CELSR2, SFXN2, CCL23, QPCT, ATXN2, MARS2, CYB561, LMAN2L, KIF5C, MTRR, MAPKAPK3, CCP110, ID4, COX15, SCD, FOXP1, ANKRD45, MYBPHL, PRRG4, CNNM2, OMA1, CLEC19A, RBM5, OXNAD1, SH3GLB2, MYL2, RAD51D, KCNB1, IRF3, SMPD2, HEATR5B, DTNBP1, PTGES, TOP2A, RABGAP1L, IMMP1L, GRIA4, WDR47, CCER2, HSPD1, GP2, EOGT, JTB, IL18, KPNA3, RNF10, APEH, PMVK, TREX1, MTMR4, NR2E1, DDI1, STMND1, ZNF35, TNFSF18, ACE, LRRC17, FBL, ZMYND10, NKX2-3, TMED3, CASP4, FBXO27, XYLT1, SHC1, CYFIP2, RFTN2, RNASEH2B, CCDC71L, PBXIP1, DCUN1D5, TAFA2, FOXB2, CASP12, ARMC2, HACL1, ZNF502, PDSS2, SLC9A8, CACNG3, SLC2A10, ASXL1, RAD9B, PSAT1, RNFT1, HSPE1, NPM1, FBXO47, PCCB, ACTR1B, ERN2, PRKAR2B, PIGW, ANKRD28, FAM216A, CACNA2D2, PSIP1, WDR6, ELAPOR1, SNRK, STK10, ERP29, TDRD10, KLHL20, PPM1H, CMKLR1, DIAPH3, RAB5A, QTMAN, TIMD4, PTOV1, HEMK1, FNBP1, IFNL3, SACM1L, FAM8A1, AS3MT, KCNN3, MAPKAPK5, FLT3LG, BORCS7, EIF3M, ZNF197, SLC8A1, CCNK, RDX, ZNF445, SIK2, SMARCA2, DNAJC2, FBXW11, IL4I1, SPPL3, LRRC8A, CLTC, NAA25, ZNFX1, ZNF473, ZNF501, SLITRK2, PATJ, DUS4L, HNF1A, GOLGA7B, XKR7, MSANTD1, MAPRE1, FREM1, VWA3B, P2RX4, TCAP, HSPE1-MOB4, ARFGEF2, PROK1, C5orf63, BCO2, LAMTOR5, NRG1, CWC27, SULF2, RNF114, TTC12, MAMSTR, ALG9, TGM4, CCL15, NRCAM, NNMT, KIF18A, LRRC4B, UQCRC1, TRAFD1, PIP4K2B, EIF2S2, LCMT1, RBBP6, GUCY1A2, USP31, RGS12, PREX1, SLFN5, FBXO17, INA, DAG1, MED7, PSMC2, PTPA, AMIGO1, TMEM182, COQ10B, SGO1, NDUFB8, ITPRIPL2, VIT, CRACDL, RINT1, NAMPT, MESD, CPT1C, PHF11, CUEDC2, LGALS14, TENM2, C12orf43, KBTBD8, SHISAL2B, KLHDC8B, ACVR2A, ARL3, SUFU, ELOA2, BOLL, CHST9, VMP1, ZFP36, SKA2, COX7A2L, CAPN12, PRKAR2A, METTL2A, HMMR, SCNN1G, TMEM167B, USP32, SERPINC1, INPP4A, CELSR3, PGBDF, MARCHF10, EPS8L3, IL20RB, TPX2, HPR, MOB4, HPS1, PLAGL2, PIGC, IFNL2, TRIM8, STAT5B, ARHGAP20, FCGRT, ACSM1, HTR1A, GHDC, CRAT, HYAL3, MYO19, DNM1, GMPR, HNRNPLL, SREK1IP1, NCAM1, IGSF9B, BCAP29, BPIFA2, IL18R1, GLE1, PMPCB, NAPEPLD, SPMAP1, CISD3, CACNB1, COX5B, FASTKD3, RCN1, CER1, EFNA3, SPATA2, TOPAZ1, TRIM37, SPATA17, COX6A1, TXNL4B, PIK3CG, DDX42, POLR1D, DYNC2H1, PDCD11, KCNH6, AQP10, CDH2, DIMT1, GOLGA2, CUX2, RNF145, SETDB2, GGNBP2, TCAIM, TLE4, PGAP1, PLA2G1B, FOSL2, SEC31B, CCL16, SYPL2, ATRIP, CCDC150, GSDMB, NMNAT3, EMP3, HSD17B14, HYAL1, MAP3K3, CCL4, SGCD, TOR1B, DARS2, ZNF589, MITF, SESN1, LMNB1, SLC25A28, ADAMTSL1, MYOC, GPR22, PRKD3, DLAT, LAYN, POU2AF2, RPL13A, HSPB2, CAVIN2, COQ5, EPC2, FTCDNL1, TM6SF1, LSMEM2, IL21R, BRIP1, IMPDH2, PPM1D, EXOSC7, PDGFD, KCNH4, RASL10B, C11orf52, GPR45, YPEL2, ARPC3, UNC45B, ARL14EP, AMPD2, CHCT1, CHP2, BNIP1, PSRC1, GSTM5, SPRYD7, EFCAB10, CCM2L, FGF18, ATF5, TUSC2, ENDOG, ADCY2, LIN7B, DLEU7, CCDC70, CD164, CWF19L2, ATP8B2, CAMKV, TAF13, RUVBL2, SRPK2, GOT1, AP2B1, ZNF521, FYCO1, DHX38, AMIGO3, TMEM116, RPL6, KBTBD3, DKKL1, MIGA2, PLPBP, PCGF2, DHRS11, GSDMA, GPATCH2, TRIAP1, FSHB, PRSS54, GNAI2, BPIFB4, OGA, TIMM8B, STAU1, PUS7, GMPPB, PPP1R1B, TPM3, FAH, MARCHF3, TMF1, SHISA5, COA5, VRK3, C17orf78, A4GNT, ARIH2, RPS3A, TM9SF4, NTMT1, ARNT2, LGALS7, KIF15, CNTLN, SS18, CEBPZ, GSTM3, NICN1, PIH1D2, SMG8, GPX1, VAMP4, GPRC5B, CARD16, RASAL1, LGR4, ABHD5, ANO10, PAF1, ADAR, TMEM131, CCL4L2, HSF5, ZEB2, CACYBP, CKS1B, ZDHHC3, AQP4, SLFN14, FNDC3A, AP2A1, KCNA4, UNC5D, C10orf62, HS3ST4, TAF5, COL7A1, CRTAC1, RPEL1, SLF2, ORMDL3, STRN, YAE1, MRPL30, DOLK, PYROXD2, UBA3, MRPL45, NUP62, DCTN5, IP6K2, EPOP, MAT2B, GATC, GGN, R3HCC1L, BCL2L1, ANKRD34C, CDK12, KCNU1, EFCAB8, SHE, UBA7, AKAP1, MEGF10, RFWD3, SEC22C, ODAD1, SWI5, PCDH17, FBXW7, ZNF23, HS3ST2, GLG1, PAPPA2, HM13, SOX14, NCK1, ACSM5, CASP5, BCL2L12, CCR7, CFAP161, CUTC, LIG3, KIF3B, SLC9A2, MPDZ, USH2A, HEATR9, C1orf87, KCTD3, CAMP, ALDH2, MLNR, CDC25A, ATXN7L2, ORC4, ADM5, KRT25, SATB1, ACP7, TMEM178A, RPS11, MRPS14, ATP5MK, MON2, THUMPD2, PRMT1, HEATR6, NUP153, OSTM1, CCL3, TANC2, MED24, POU3F3, SGO2, PTGIS, GPR61, MSANTD4, PSMB3, MTMR6, GNAT1, LIN7C, SPOUT1, TCL1A, PPP2R1B, MED1, PMFBP1, SLC26A4, TACO1, KCTD18, SPMIP10, SLC17A7, PPFIA3, GDPD1, GDE1, GALNT15, IL36R, DOK7, RHOA, RCBTB1, EFHB, CRTC2, USP15, POFUT1, MRPS12, METTL13, TMEM42, ESRRG, GSTM1, WT1, NME6, MMP13, MBD5, NFIA, DAB1, ZAP70, UNC50, ACAD10, ZNF703, SLN, DNM3, CALHM3, GPR139, ADAM15, LENEP, POP5, CISH, GTF3C3, BRAP, TBX4, SIRT4, LAMB1, SEMA3F, CBLL1, VRK1, NABP1, ACADS, PIP5KL1, CEBPZOS, METTL15, MED29, SPATS2L, LHB, TBC1D3F, FMR1, AMOTL2, CCL14, TMC5, SNRNP70, CEP78, SORT1, INTS2, ST20-MTHFS, POU2AF3, FAM178B, GINS3, NCKIPSD, LYPD6, DNMT3B, GPR107, ERBB2, EFNA4, NEURL1, RAB13, SULT6B1, RNF123, CCT6B, ARFIP1, NKTR, BABAM2, PRKCB, PGAP3, MICAL1, BTG4, DUSP15, C3orf18, HP, GPR52, GYS1, DALRD3, SLC9C2, BPIFB3, ANAPC7, TMEM115, CCDC171, PHLPP2, GJD3, MLLT6, SCAF1, ANKRD44, MTIF3, ATP12A, OAS2, RBKS, KCTD1, KDM2B, USP19, SLC6A16, RPL23, PALB2, LRFN1, C1orf105, SYPL1, TBC1D5, SNAPC3, FHIP1A, CYB561D1, PIAS2, ACTR1A, ERLIN1, UBTD2, EFCAB3, RRAS, CYP17A1, ZDHHC21, GMFG, EID2, PAK4, GPN3, DUSP14, P4HTM, TIGD4, PHETA1, TMEM186, CASP1, MON1A, DCST1, PAX6, ZC3H12C, NKAPD1, PTPN11, CFAP276, PLCL2, SPTAN1, PMM2, PTPN14, LIPT1, PPP2R3A, BDNF, FDXACB1, SDHD, NDUFAF3, FASLG, BPIFA3, PTPN23, ZMYND8, GPR12, PXN, NCOA3, THRA, CFAP68, POU6F2, SLC26A6, ALDH16A1, ASB6, ZFHX3, GALNT17, MRPS9, FOXS1, MIEN1, STAG1, KMT2E, SLC67A2, PRDX6, WBP1L, CCL3L1, PPIL6, PPTC7, CCDC34, ZNF660, CAB39L, C3orf62, FBXL15, PTS, SLC26A3, CIMIP7, BCL11B, COG5, CEP63, KIAA1143, ANKRD36, HCRT, LAMB4, CDHR4, SLC16A7, LOXL4, ANAPC13, ASS1, DCAF7, TTC39B, RNF182, SPHK2, FBXL20, RPS16, PLEKHG2, SLFN12L, DHX40, P2RX7, SLC68A1, FTL, SMARCD2, C9orf50, ZNF830, RBM6, TNIP2, C2orf69, PEX12, PNMT, SARS2, HTT, HGFAC, FAHD2B, NOL4L, CABP1, FDX1, FTSJ3, SPRED3, ATP8A2, LNX2, HRH4, LIMD1, NT5C2, IGFBP4, CHRNB2, RFTN1, CRYAB, UBE2V1, FLAD1, RNF6, CCL3L3, PRRC1, MINAR1, IPO11, TEX12, PSMD7, TEAD2, SLC25A20, DIXDC1, BPIFA1, ALX3, TCTN1, LIMD2, CSF3, SYNRG, GPATCH11, MPPED2, MSL2, UBE2Q1, ELP4, SH3D19, NUP58, NOSIP, FNDC8, DLD, TOR1A, GATB, PKD2L1, TCTA, RPL19, CSF1, STAT5A, WASF3, PSMC5, KCNH8, CCDC51, CCDC47, NEURL1B, BNC2, TSGA10, EFCAB9, EPHB1, AUTS2, SOCS7, RNF180, STAT4, DOLPP1, TACSTD2, EID2B, SMIM23, GRB7, TTLL9, TMEM154, PUM3, CDADC1, FBXW12, HVCN1, PAPOLA, MITD1, NEUROD2, CSE1L, BTD, GLRX5, DAZL, IHO1, ARL5C, TRAIP, NLE1, PSMA5, STARD3, CNGA3, BSN, CC2D2B, GPR179, OPALIN, RBFOX1, ZDHHC12, HOATZ, CDK8, PRR11, GRK4, ABHD17C, MMP28, PLXNB1, MRM1, RPL18, UCN2, STAC2, SETD3, PRR12, UNC119B, CWC25, SH2B3, TDRD3, PPP1CC, BCAT2, LGALS7B, HYAL2, SEC63, ATXN1, RUSC1, PLCL1, OASL, ZNF19, SAMD4B, DDX27, RRP15, CCL18, LAMB2, COMMD7, SATB2, MST1, SLC35G2, TNFSF4, IER5L, RDM1, PRRC2C, USP4, CADM2, KATNAL2, PNKP, YIF1B, NUP188, RFFL, SF3B1, STRADA, SRPRB, MGAT4A, NUDCD2, GNL3, B4GALT5, CENPL, CALHM1, LURAP1L, AMPH, ZNF852, NOP14, NR1D1, RC3H1, CIZ1, GAS2L2, MRC2, TSKS, CARNMT1, TMEM89, RPS6KB1, TSLIG3C, TCL1B, HPSE2, WNT2B, AHCYL1, DPH3, VPS29, GOT2, ORC5, B3GAT1, ZKSCAN2, STRIP1, BFSP2, INKA1, ZKSCAN7, HCK, PIH1D1, CCDC71, C19orf73, GNAQ, GNA14, GEMIN5, MTHFS, CHMP4B, SLC9A4, TMA7, ACSM3, CEMIP, GSTM4, SLC38A7, PSMD3, ALKBH8, VPS41, GNAT2, CEACAM3, BPIFB6, DCDC1, TUBD1, CALHM2, EIF2AK2, DNAJC24, ENTPD7, RASSF1, CFAP90, SNX3, SKOR2, PBRM1, LYPD6B, SH3GL2, PYGO2, ARL6IP5, CNNM1, ZBTB7B, IP6K1, MST1R, IFRD2, C2orf66, MYLK2, PRSS48, CEP57L1, SLC4A1AP, DCST2, MRPL22, REV3L, HBP1, PFKFB4, ZFYVE27, CLDN18, MLEC, ADRA2C, LMOD3, TLNRD1, LGALS4, POU2AF1, CALN1, PLK1, MYSM1, KY, HIF1AN, ZNHIT3, SUCO, AASDHPPT, GNAI3, PCGF6, QRICH1
Column: 41398_2025_3514_MOESM1_ESM.xlsx-Table_S8_sig_genes-Unnamed_1

Genes (11): NCK1, TRAIP, GRIA4, PTPN11, FOXO3, HTT, BCL11B, MITF, TCTA, NAA25, KCNB1
Column: 41398_2025_3514_MOESM1_ESM.xlsx-Table_S17_PG_selection-Unnamed_12

Paper: PMC12361447
